Gene lists read by software from the paper's tables and supplementary files (Rummagene). Names were converted to human gene symbols, whatever the organism studied; row order is not kept.

Genes (9): CDKAL1, EXT2, FTO, HHEX, IGF2BP2, IRS1, KCNQ1, SLC30A8, TCF7L2
Column: v1.xml-Table_3-Gene

Paper: PMC3947107
